Source: Rummagene, which extracts columns of genes from supplementary tables. Genes are given as human symbols even where the study used another organism, and not in the table's order.

Genes (146): TRAPPC2, CLCN5, KDM8, PCDH19, TDRD9, BTBD6, TENM1, HPRT1, MAP2K4, GINS1, WDR4, SPINT2, TNPO2, CBX4, SLC16A2, MSL1, CASK, MPPE1, RYR1, CILP, PEG3, DHX40, TIMM50, CPLX3, FAM209B, CHP2, TMEM59L, ELAVL3, KNSTRN, TUBB3, ALKBH5, HACD3, TCEA2, RGS9, ZNF711, SCML2, ZNF285, DLG4, MESP2, ZNF473, ACSL4, P2RX5, CYGB, GLYR1, GART, USP22, GPHN, RAI2, PRPS2, ADAD2, UQCC1, PIGS, ADAMTS10, TIMP2, CAMTA2, TBC1D22A, POLE, CCNE1, LONP1, RTL6, STX1B, ARK2C, ARNT2, SHC2, TMEM266, HSD11B1L, PPM1E, KCTD13, TRAP1, TERF2, DMKN, LHB, INSL3, STK26, CTU2, SYN3, CYP1A1, JSRP1, STAC2, LSM14B, ARMC7, ZNF549, ZC3H7B, LYSMD2, L3MBTL1, KCNAB3, GIT1, ENDOV, GAREM1, ACE, CBLN4, CBX8, MAGEC3, ABHD8, PRR19, NPAS1, RTL5, FOXRED2, CRTC1, LRFN3, ZNF689, DIRAS1, CBX6, AURKA, GNAZ, TRMT2B, TMLHE, PTGES3L, SYNGR3, B4GALT5, ZNF592, ACTR5, TUBG1, AP5S1, LRRC4B, RBFOX3, NDN, RALBP1, DNASE1L1, GEMIN4, ATP6AP2, OLFM4, CITED1, GPRASP2, CABYR, CNKSR2, LRRC37A, NPTX1, SEZ6L2, ZSCAN5B, TMSB15A, C1GALT1C1, XKR7, PLCXD1, CCDC157, TOM1L1, ZMYM3, CDH8, LMAN1L, LBHD2, PNMA6F, PACSIN2, BCR, PTGR3, NAP1L2, GPX2
Column: elife-70779-fig8-data2.xlsx-Raw_enrichment_results-Unnamed_1495
Caption: of the adjusted p-value of each term. See also Figure 8—source data 1 and **Figure 8—source data 2**  Enrichment results of the genes in the consensus module (colored ‘turquoise’)

Genes (147): ZNF653, HOMER3, ZNF229, MXRA7, KRABD4, TPX2, DDX3Y, TMEM145, NUP50, NAGPA, SLC16A2, CFAP119, COX11, ZFP3, CATSPERG, DCAF12L2, VAPA, GPRASP3, ALOX12B, CLTC, YBX2, CEMIP, FBXL20, ALPK3, NONO, KCNH6, BAHD1, TAFA5, CCR10, ADCY9, ATP6AP1, KLHL26, LINGO3, ZNF521, DEF8, TTLL1, KCNC3, RUNDC1, MAP2K1, CDT1, ARHGAP44, KCNJ12, SYT3, TMOD2, CHIC1, ZSCAN5A, OPRL1, XIAP, PCDH20, TM9SF4, LONP1, EIF5, NPTX1, TRAPPC2, CSTF2, LMAN1L, HACD3, SYNE4, CBX8, CPLX3, BEAN1, ARL17A, SPAG4, MOSPD1, TEF, TBC1D16, ZNF668, AFG3L2, ZFP92, SLC2A11, SEC14L4, SS18L1, GDPGP1, CRIP2, RTBDN, AFF2, RAPGEFL1, PRKCB, KCNN1, AP1S2, PCDH19, RTL9, CACNG2, CACNG5, PEAK1, PGAM5, TSHZ3, EFCAB5, SCML2, BCR, CBX7, NUDT10, GLOD4, KLHL34, TMEM35A, CITED1, MIEF2, WFDC1, ZNF317, JPT1, KCTD13, TOX2, NTHL1, DDA1, CSTF1, ZNF416, AURKA, SNURF, TRIM37, SLC5A3, EID2B, CANT1, MLLT1, EIF2S1, ASMTL, ZNF304, ADNP, LARGE1, SPRY3, PKNOX1, NOL4, BBC3, GPC3, HCN2, NPHS1, C19orf73, ATP2A3, CAPN12, GPRASP1, RAB15, GSG1L, RPTOR, GDE1, GALR1, ULK3, NOB1, CBX4, PPP1R16B, RAE1, RLIM, ASPG, ALDOC, THOP1, ST8SIA5, DOC2A, CDKL5, PANK2
Column: elife-70779-fig8-data2.xlsx-Raw_enrichment_results-Unnamed_1496
Caption: of the adjusted p-value of each term. See also Figure 8—source data 1 and **Figure 8—source data 2**  Enrichment results of the genes in the consensus module (colored ‘turquoise’)

Genes (146): MAPRE2, TRIM72, PVALB, RNF24, IDS, CPLX3, MAP2K1, TLCD3B, RBM12, COX10, GPRASP2, KLHL1, ZWILCH, DOC2A, KCNG2, RBFOX3, UTY, GGN, ATP2B3, TMEM229B, PTCHD1, MAP1S, ZNF567, ECSIT, MRM3, PMEPA1, CACNG3, LOC102724594, EXOSC6, HPRT1, ZNF774, HLF, CBX4, CORO7, CBFA2T3, NAPG, NOS2, PAK3, HRH3, SGSH, MAST1, ZNF530, CSTF2, TLNRD1, CEP76, SLC25A23, TRMT2B, MOCS3, ZFY, TNK1, MEGF8, TBC1D16, BEX1, MCAT, ALG12, CITED1, GPHN, PSMC4, CRTC1, LEO1, TRMT61A, FAM222B, SH3KBP1, SLC6A4, CHAF1B, C20orf203, VPREB3, ZNF559-ZNF177, CMTM1, MLLT1, LINGO1, UPB1, SHANK1, DESI1, DCAF12L2, NUP88, MEIS3, GDI1, TAF4B, NSF, CCDC32, ASPDH, SEC14L6, NUDT11, PTRH2, NBR1, MAST3, RTL8B, CSTF1, FAM209B, TEDC1, ALG1, CNTNAP1, NEXMIF, SMG8, PKD1, MAGEE2, CCDC47, THUMPD1, PPFIA3, SLC9A7, ALOXE3, GGA3, RAE1, PABPC1L2B, SYAP1, CLTRN, TOM1, FAM219B, SUGP2, POLRMT, XPNPEP2, SBK1, CDKL5, FBXL19, ZNF180, SYNGR1, HDHD2, GDAP1L1, TOP1, KIF3B, ULK3, CACNG4, UBE2G1, NEUROD2, U2AF1, WIPF2, BAIAP2, JMJD6, SIRAL2, TM9SF4, MEAK7, RINL, GABRB3, TMEM179, ANKLE2, ZNF667, TMPRSS9, ZNF554, SACK1G, TIMM8A, ANKRD27, ASMT, VN1R1, KIRREL2, NTRK3
Column: elife-70779-fig8-data2.xlsx-Raw_enrichment_results-Unnamed_1497
Caption: of the adjusted p-value of each term. See also Figure 8—source data 1 and **Figure 8—source data 2**  Enrichment results of the genes in the consensus module (colored ‘turquoise’)

Genes (143): CMTM4, ARG2, TIMM22, GH1, SLC8A2, WNT3, SEH1L, PSPN, PGK1, LRFN1, FGF22, FITM2, KIF3B, FAAP24, IDH3A, RAE1, DACH1, SMIM10L2B, FAM219B, MOV10L1, EIF3C, UTP14A, MFSD11, CRB3, BECN1, ZNF829, LRRC4B, MMD, SLC66A2, FARSA, PHF20, PMEPA1, MGAT3, GNAL, GABRA5, CTIF, GNG7, APPBP2, CABLES2, PYDC1, PVALEF, NF1, ARMC6, ZFP28, SGSM1, HOMER3, HES7, GDPD1, RASD2, EIF2S1, DNMT3B, ARSL, GPRASP3, RAI2, RAB26, SPRED3, PDHA1, REXO5, FLOT2, CDH2, ZNF426, MAP7D2, RPUSD2, INSL3, SLC2A11, PABPC1L2A, SLC26A11, SLC35E4, TCEAL1, RPP25, MAPK6, TMEM185A, STARD5, NLK, KCTD17, PRMT1, PSMD12, ZNF772, ZNF556, SYNE4, CDC6, TRPC5, MAGEE1, MEI1, ADRA1D, AP1S2, AARS1, SIM2, ARMCX1, DNAJA3, PGAP3, ARL4D, LCTL, SGSH, ZNF134, STX1B, DET1, ZNF546, RRP1B, TIMM8A, ZNF778, RPAIN, NAP1L2, ULK3, PIK3R2, UNC45A, UBL4A, TTLL12, PVR, KCNG1, OCRL, INO80C, MAPK3, RBFOX1, NIPA2, GSPT2, TRMT2B, CNFN, CDK16, RAB22A, CBX8, NLGN2, HS3ST3B1, NECAB3, ZWILCH, ACOT9, B9D1, TBC1D16, GRB2, KLK5, RBM11, USP10, PNCK, SPNS2, SRSF6, PABIR2, TPTE2, BAG5, ZKSCAN2, DBNDD1, TBC1D22A, ZNF441, CEP170B
Column: elife-70779-fig8-data2.xlsx-Raw_enrichment_results-Unnamed_1498
Caption: of the adjusted p-value of each term. See also Figure 8—source data 1 and **Figure 8—source data 2**  Enrichment results of the genes in the consensus module (colored ‘turquoise’)

Genes (140): KPNA2, SLC16A2, RBFA, PDHA1, KCNN1, CHIC1, EIF2S3, RTL8C, HS3ST4, ZNF549, RPP25, TIMM50, GPATCH1, RAB3A, SCAMP5, DOC2B, DIRAS1, SLC25A42, GABRG3, RYR1, PIN1, EVPL, HLCS, NRIP1, DDX3Y, ZNF470, BOLA2, PGS1, TUBB4A, CHMP1B, SYT3, RCCD1, FSCN2, PSMD3, NLGN4X, RAD51, KRT222, AAGAB, GLA, ZNF69, PALM, L3MBTL1, LCTL, ARMCX2, MESP1, G6PD, DNAJA4, SERINC3, KLK7, RNF112, CLIP3, SLC35G6, MIEF1, SH3KBP1, TAFA5, IL34, CRK, TMPRSS6, LDAF1, CPNE7, ZNF780A, DENND6B, TOMM40, PMEPA1, SLC25A23, SYAP1, BCL2L10, DNMT3B, RAB22A, GRK3, TMEM229B, SLC25A14, MPHOSPH8, KIAA0513, B4GALT6, RDH11, DUSP3, AHNAK2, ATRX, ZNF286A, VAMP2, EPB41L1, DHRS13, CACNG2, MAGED4B, PDZD4, SLC39A6, GID8, SUGP2, CDIP1, KPTN, METTL22, ZNF585A, CD99L2, SGSH, NOG, ZNF843, OSBP2, LRRC37B, ZNF551, SLC26A11, PRNP, CBX4, SMIM10L2A, CPT1C, RPRML, CA7, SCN4A, BCAS3, EIF1AX, SREBF2, PPP1R13B, ENDOV, MZT1, CABIN1, USP11, ZNF668, MPPED1, ATP9A, TUBGCP5, MYBBP1A, MEX3B, CASKIN1, RAD23A, ZNF57, MAP1LC3A, ZNF711, DYM, TMEM97, RNMT, PDXK, PHLDB3, PTGES3L, XPNPEP2, ZNF48, ZCCHC12, BEX1, YPEL2, VAPB, PITPNM3
Column: elife-70779-fig8-data2.xlsx-Raw_enrichment_results-Unnamed_1499
Caption: of the adjusted p-value of each term. See also Figure 8—source data 1 and **Figure 8—source data 2**  Enrichment results of the genes in the consensus module (colored ‘turquoise’)

Genes (143): ASPHD2, ADNP2, KLK5, TNFSF9, RAB22A, DGKE, GAREM1, ATP6AP1, CHRNA4, NAPA, LRRC37A3, C15orf61, APBA2, SBF1, GCHFR, DIAPH2, FHL1, ZNF77, SMIM17, POLR2A, BORCS8, SULT4A1, DRG1, ZIK1, RDH12, ZNF519, MLST8, TOX2, MISP, PSPC1, SLC23A2, ABAT, CACNA1I, ARMCX1, GPI, MAP3K10, ZFP64, KRT17, ZCCHC18, CRABP1, ZNF569, RLIM, PDE4C, SCAMP5, NECAB3, PDZD9, FBXO22, EDN3, GSE1, UTP14A, THOP1, SLC26A11, KLK10, SSTR3, GABRQ, ZNF878, MOCOS, MGRN1, PDK3, PIK3R2, CAPN12, DYRK1B, ZNF529, TTC19, AP2A1, UPB1, MESP2, PVALB, SMIM45, SPATA2L, PGRMC1, ARSG, ZNF41, RUSF1, CRB3, METTL2A, ALG12, CLTC, PFAS, VAC14, UTY, GATD3, STS, MYO5B, USP25, PRC1, RAB9B, BEX5, VMA12, SH3KBP1, GGT7, TDRD9, ZNF689, SMIM10L2B, MPPE1, MAGEL2, ARHGAP36, TBC1D16, NACC1, PKIG, ENDOV, JAG2, MAP7D2, KIAA0753, KLF5, GNB5, DYRK1A, ZNF575, RRAD, FAM156A, SLC43A2, RDH11, PRSS8, CBX8, DLGAP4, CHM, KPNB1, CLPTM1, MSL1, ALOX15, NPTX1, NPIPB12, GNAS, VAT1, LIAT1, RBBP7, ZNF154, RHOT1, GPRASP1, SEZ6, MPP3, ARMC6, EFL1, KDM8, AKAP10, SHFL, ARHGDIA, PGK1, GALR2, DKC1, AAGAB, CNKSR2, SLC16A2
Column: elife-70779-fig8-data2.xlsx-Raw_enrichment_results-Unnamed_1500
Caption: of the adjusted p-value of each term. See also Figure 8—source data 1 and **Figure 8—source data 2**  Enrichment results of the genes in the consensus module (colored ‘turquoise’)

Genes (142): SMPX, PNPLA5, MAP1LC3A, VAPB, FBXO22, SKA3, ZNF563, AFG3L2, ADSL, ESCO1, CES3, ZNF530, TLE5, EIF1AX, ZNF181, ASXL3, VPS33B, MBD1, TMEM266, MPP1, TMSB15A, RHOV, SS18L1, KLK10, FITM2, EIF4ENIF1, C2CD4C, ASPG, NSDHL, ZNF630, MOV10L1, SLC25A14, SGSM1, PRSS36, FANCA, PTRH2, PCDH19, GIT1, STEEP1, KCNQ2, SSBP4, VPS53, PSMC4, CALB2, XRCC1, EDN3, RPS6KA6, GDPGP1, SHROOM2, SEPTIN3, MYO5A, C16orf95, REPS2, ANGPTL6, MAP2K5, ELK1, GSG1L, CDS2, MAPK8IP2, IGLON5, RANGRF, ACTN1, SGSH, ZNF671, HPS4, ZNF540, SMIM10L2A, PMM2, PLPPR3, GSS, MAZ, NDN, KCNK15, GEMIN7, ZSWIM9, ATF5, SARM1, ARMCX3, GCAT, MAFG, CYP24A1, B3GALT5, KCTD17, KRABD5, GLYR1, MCOLN1, ZNF554, CPEB1, LOC122526780, HAPLN4, RDH12, RPTOR, RAB3A, LANCL3, TLK2, AIRE, FHOD3, UCHL3, NDRG3, STK26, GLTPD2, USP22, TTC9B, CHRNA5, NEXMIF, CFAP119, GDI1, TUBB4A, RADX, GPRASP2, HAP1, RNF157, ZNF567, NBR1, RILP, RHBDL3, C15orf61, CBX4, RGS9, AKAP1, RAPGEFL1, ENDOV, CACNA1A, RINL, PWWP3B, SENP3, PGP, MPP2, FGF13, NPTX1, NUDT14, MRPL10, CENPV, ZNF835, CHODL, BORCS8, GPR173, NAP1L3, SSTR2, EEF2K, ENTREP2, SYN1
Column: elife-70779-fig8-data2.xlsx-Raw_enrichment_results-Unnamed_1501
Caption: of the adjusted p-value of each term. See also Figure 8—source data 1 and **Figure 8—source data 2**  Enrichment results of the genes in the consensus module (colored ‘turquoise’)

Genes (144): PRPSAP1, ZNF556, CFAP410, NPTX1, NDEL1, PISD, BAIAP2, MAP2K5, ARHGAP36, NOTUM, MCOLN1, PHLPP2, CACNG5, IRGQ, TRIM72, SHC2, TCF20, SPIRE2, LSM14B, ARPP19, SERINC3, ELL, LSM12, EPX, SLC35D4, PNMA3, MMP24, KCNJ12, CCNP, ARMCX2, ZNF875, PRDM15, PORCN, MYADML2, FBXL19, SSBP4, FRMPD4, MAGEE2, ACTN1, RAB39B, CORO6, ZNF774, ST13, RPS6KA3, SSTR3, GNAS, ZNF267, SP6, MCF2, CELF4, HS6ST2, APP, MMP24OS, AZU1, PEG3, SV2B, ZNF814, NCAN, CYB561, CES4A, GEMIN4, CA4, NKRF, ACLY, BTBD6, ARL4D, PRPS1, FXR2, CEP76, TSPYL2, CNKSR2, PNPLA3, TSPAN7, DSN1, FGF9, RADX, RPA1, ARMCX5, SLC26A11, POLR3E, MBTPS2, FBXO31, UBL4A, ELK1, SLC9A6, TBC1D16, RIMS4, ZNF630, COG1, ZNF780B, CORO2B, ZNF30, PEAK1, ICAM5, CHGB, NHS, MED31, USP7, SNRPN, ZNF287, VPS18, MCHR1, NAGPA, DCC, GALNT16, DOK5, LMO7, TMEM179, ZNF711, ZDHHC15, PANX2, PPP1R37, TM6SF2, AP3B2, CABLES2, CHRNA3, GNA11, FBXO27, CAMSAP3, EEF1A2, SHANK3, SBK1, CSTF2, VSIG10L, ZNF134, RPTOR, UNC119, RNPS1, MN1, NSMCE3, ZNF473, GPRASP3, GRK3, WIPF2, TMEM143, TMEM266, ZSWIM4, MINK1, DHPS, C17orf75, NOL4, PRRT2, ANKRD54, FAM133A
Column: elife-70779-fig8-data2.xlsx-Raw_enrichment_results-Unnamed_1502
Caption: of the adjusted p-value of each term. See also Figure 8—source data 1 and **Figure 8—source data 2**  Enrichment results of the genes in the consensus module (colored ‘turquoise’)

Genes (141): LDOC1, TRMT6, KCNC3, NPTX1, CHAC1, EFNB3, SGCG, CELF5, NOS2, RCCD1, ACR, MAGEE1, ZNF569, SLC9A5, PEAK1, MAPRE2, SEPTIN6, TRMT2B, CEP170B, PORCN, CCDC144A, CACNG4, MADCAM1, ZNF385C, ZFY, ADAMTS5, PKIG, RTL6, ZNF57, UQCC1, PALM3, G6PD, UNC13C, PLD3, MYH10, SNURF, SEZ6L, ALG1, RTN4RL1, SULT1A2, HAS1, PRPS2, STX1B, NKPD1, EBP, AURKA, RRP7A, EIF3L, CAMSAP3, CDIPT, SS18L1, MBD2, PNPO, TCF25, CCNF, KCNN4, DENND6B, ZGLP1, TRPM2, LRFN1, YWHAB, TM6SF2, BAIAP2, SKOR1, PCDH19, ZNF821, FBXW9, ZNF551, STMN3, GLOD4, PYDC1, ATRX, ST13, GPRASP2, KLHL34, HOMER2, JPH3, PITPNB, SLC6A4, SEH1L, DIAPH2, RASGRF1, ZNF630, LINGO1, SYNGR4, CDR2, GID8, EDN3, RNF128, GRIN2A, MYCBP2, ZNF780A, SRC, UPK1A, REX1BD, RMC1, RPTOR, PTCHD1, CRIP2, TP53TG3D, APPBP2, NOTUM, R3HDM4, STK26, ELFN2, CDKL5, TSPOAP1, SIPA1L3, CNKSR2, PRR14L, RAC3, TSC22D3, ZSCAN1, YJEFN3, C17orf100, DUSP3, UBE2O, MMP24, GPC3, OTUD7A, ZC3H7B, PNMA6F, CLEC4G, FGD1, PVALEF, G6PC3, KRT17, RAB9B, ATP6AP2, ST8SIA2, SLC37A1, PIGS, ZNF772, SLC39A9, PSMD11, C17orf107, GALNT16, ARK2N, SGSH, ACE, FADS6
Column: elife-70779-fig8-data2.xlsx-Raw_enrichment_results-Unnamed_1503
Caption: of the adjusted p-value of each term. See also Figure 8—source data 1 and **Figure 8—source data 2**  Enrichment results of the genes in the consensus module (colored ‘turquoise’)

Genes (143): CHP1, CSTF1, ASMTL, RAC3, PRR15L, HIPK4, ASPHD2, SCEL, HEMK2, NF1, PCDH19, TOMM34, UQCC1, BTBD1, NUP50, SPAG4, SUMO3, SEZ6L2, PGK1, SLC26A11, MAGEC3, BEX5, PRR36, CACNG1, MAP3K10, YWHAB, ASIC2, IDH3A, PKNOX1, ZNF329, RNMT, DEPDC5, GRIN2D, DPF1, ZNF668, KREMEN1, CLEC4G, ST8SIA5, AHNAK2, ASGR1, TRAPPC2, RCVRN, FZR1, TNPO2, ATRX, PACSIN2, HPRT1, TEF, TEKT5, ACOT9, PVALEF, SLC39A9, ZNF615, NPHS1, INO80C, MTMR4, TEDC1, RADX, WDR7, BAIAP2, CAMTA2, TMEM59L, ACSL4, PLEKHD1, BLOC1S3, FDX2, PLD6, LRRN4, ALDOC, TIMM50, LRRC36, GLCE, KLHL26, MBTPS2, TBC1D25, LSM14B, HRH3, SLC16A8, DNAJC5, YJEFN3, PRKACA, HAP1, CHRNA7, IKBKG, LYPD5, HDAC5, GABRB3, CYGB, CHRNA4, NLK, KISS1R, HS6ST2, VPS35, KCNH6, EBP, ZNF77, GARIN5A, ZNF843, RPTOR, FAM174B, HCN2, KCTD2, PSMD7, UPF3B, ANKRD34C, ZNF154, KLHDC4, RBFOX1, ANKRD29, SACS, MC1R, ZNF711, ZNF549, PPP2R1A, CHD3, ZNF570, TIMM8A, CSTF2, L3MBTL2, TEDC2, DUS1L, HS3ST2, CASK, FSCN2, CILP2, SHANK3, KLHL34, LINGO1, MPP3, PNCK, MYZAP, SULT1A1, FTSJ1, BCAS3, MAGED2, DPH1, MRM3, GCAT, PPEF1, KCNH4, GPRASP3, PRC1, BLCAP
Column: elife-70779-fig8-data2.xlsx-Raw_enrichment_results-Unnamed_1504
Caption: of the adjusted p-value of each term. See also Figure 8—source data 1 and **Figure 8—source data 2**  Enrichment results of the genes in the consensus module (colored ‘turquoise’)

Genes (146): TMEM184B, TM6SF1, TMED3, TEF, MN1, NIPA2, PORCN, WDR13, EIF2S3, ZNF416, WFDC2, RTL9, ARHGDIA, TTC39C, TUBB3, SIRAL2, PAK3, TMSB4Y, TCEAL1, ZFP3, TMEM132E, HDHD2, TTC9B, CPAP, DUS1L, CTU2, DNAJA4, RBM12, IDH3A, SPTBN4, ACR, ORC6, TRMT2B, PLEKHD1, TBC1D25, HSD11B2, JAG2, FAM222B, METTL22, KCNAB3, GABRA5, LRFN3, OBI1, ESCO1, KIF23, PRR36, TBC1D24, RUSF1, LRRC28, CABLES2, RTF1, ACLY, PPM1E, ZNF587B, ZNF512B, ASPDH, TGFBR3L, RAE1, CILP2, RWDD2B, YWHAH, KLHL26, ST8SIA3, RNF128, NFE2L1, JMJD6, GLA, SPINT2, CSTF2, MPP2, CRTC1, BAIAP2, POLR1G, PTCHD1, ATP6V0A1, ADGRL1, RPS6KA6, CHRNA4, DESI1, GLRA2, RTL8B, KCTD13, U2AF1, ZNF223, SS18L1, VMA12, RASL10A, SLC39A6, HROB, TOMM34, TLK2, MFSD12, RTBDN, SCG5, GPC3, SLC9A7, BRCC3, ZNF93, LRRC37B, PRSS36, TLE6, SGSM2, USP31, PPP2R1A, TTLL12, CCDC177, PDZD4, FASN, ASMT, ALDH1A2, TMSB15A, ZSCAN22, FLCN, BOLA2, SMPX, SV2B, TVP23A, PDHA1, NEURL4, GLCE, FSCN2, TIMM22, GALR3, GLG1, PRSS8, ARMC7, CCDC47, KCNQ2, SLITRK4, PSMD12, USP51, PDE4A, CBARP, KCNJ14, SELENOV, TMEM255A, NAP1L3, BMP2, SLX9, AFF2, GAS7, POLRMT, PVALEF, ZNF528, NNAT, ENDOV
Column: elife-70779-fig8-data2.xlsx-Raw_enrichment_results-Unnamed_1505
Caption: of the adjusted p-value of each term. See also Figure 8—source data 1 and **Figure 8—source data 2**  Enrichment results of the genes in the consensus module (colored ‘turquoise’)

Genes (144): AP1B1, EEF1A2, TRIM37, TMX4, DEF8, RTL8C, CCT8, RAB22A, MFSD11, EBP, COASY, GTSE1, ATP8A2, MEI1, CCDC177, FAM133A, ARHGDIA, ZNF814, JPT1, LRRC49, TLE5, KCNQ2, ASB16, SYN3, KRABD5, LSM12, TIMM8A, RAB9B, ARSL, SH3KBP1, RHOT1, TRIM72, LYSMD4, FSCN2, PITPNB, TMEM185A, ZSCAN2, ZNF235, ARMCX1, FASN, HDX, EARS2, KPNA2, CATSPERG, NUP88, UBE2Z, DNAJA4, MED9, ATP6AP1, SLC35A2, NPTX1, ATP6V0D1, SPTBN4, SNAPC2, PDK3, CLEC16A, FOSB, PHF20, ITPKA, GH1, EIF3L, SYNE4, SIPA1L3, KLK5, ST8SIA2, ZNF28, CDT1, GABRG3, TNK1, NEDD4L, LIPC, ZNRF1, TUBGCP5, CDK16, CTIF, ZIK1, IDS, FGF22, NDFIP2, EFNA2, SLC8A3, HPRT1, MAST1, ABR, PRPS1, ACOT8, ZNF584, MINAR1, MOCOS, MAFG, PCSK1N, ZXDB, CDKN2D, DCX, KIF23, NUDT14, TMEM35A, ABAT, GPRASP3, AP1S2, VSTM2L, PAK3, ZNF830, CRABP1, ALOX12B, EID2B, MNT, PDXK, EIF2S3, CYB561, CSDC2, HOMER3, MAP2K4, ZNF682, DOC2A, HDIP1, LTBP4, PIP5K1C, SLC35D4, GID8, ZNF385C, SLC1A6, CABYR, SARM1, ATP6V0C, PBX4, SAMD10, ADARB1, TGFBR3L, FLOT2, ZNF468, CRTC1, SULT1A4, PVALEF, KCNJ4, SYS1, CYTH2, RAB39B, PGBD4, C1GALT1C1, CSNK1D, PLCXD1, HRH3, MPPED1
Column: elife-70779-fig8-data2.xlsx-Raw_enrichment_results-Unnamed_1506
Caption: of the adjusted p-value of each term. See also Figure 8—source data 1 and **Figure 8—source data 2**  Enrichment results of the genes in the consensus module (colored ‘turquoise’)

Genes (142): NPIPB12, LRRC37A3, DHRS13, DPF1, LMTK3, HDAC5, EEF1A2, TMUB2, CABLES2, PDPK1, SMG8, ENTREP2, RPAP1, DYRK1B, USP11, DIAPH2, MGAT5B, CRK, CSNK1D, TTI1, RMC1, ALOXE3, ZNF233, DBNDD1, ZCCHC18, GATD3, FARSA, CARMIL2, STS, SLC35A2, ZSCAN1, FHOD3, ARSG, ZFP1, TCEA2, NETO2, RPAIN, RAI1, ZNF711, ZNF14, NUMBL, PCBP3, ADAM21, ZSWIM3, BEX1, APC2, CD99L2, SULT4A1, KREMEN1, TIMM8A, GGA3, LTBP4, TAF4B, FOXK2, GRIA3, RAP1GAP2, LRRC49, MAPK3, CRABP1, SLITRK1, SLC16A8, VAPB, RORA, TRPC5, KCNH4, GRIK1, NEFH, PIM2, ZNF592, HSFX1, ZNF845, SLC8A3, ARHGDIA, TMEM186, EIF1AX, LIG3, ARNT2, CERK, GDI1, EPB41L1, PLCB1, ASMTL, RMI2, ZNF626, SYAP1, BTBD6, ZFY, STMN3, KCNQ2, LANCL3, AKAP8, MYO5B, ARHGEF9, ELAC2, SNAPC2, PALM, FAM174B, ZNF530, RHBDL3, GNA11, KLK7, GRP, CTXN1, RTN2, ZNF132, GLA, UBFD1, PABIR2, GGN, SREBF2, SMIM10L2A, PIGT, RNF6, RETREG3, MAGEL2, ZNF267, TJP3, CBFA2T3, ALKBH6, APOOL, NOTUM, TBC1D25, DESI1, BAIAP2, NLGN2, ZNF468, ARMCX3, CARM1, LARGE1, SUGP2, PDK3, THAP10, JOSD1, PHOSPHO1, SLC12A6, MAFG, PYDC1, CHRNA5, ACE, HOMER3, ACSL4, CERS3
Column: elife-70779-fig8-data2.xlsx-Raw_enrichment_results-Unnamed_1507
Caption: of the adjusted p-value of each term. See also Figure 8—source data 1 and **Figure 8—source data 2**  Enrichment results of the genes in the consensus module (colored ‘turquoise’)

Genes (140): RGS9, THAP10, DIAPH2, ADAT1, C17orf75, ITFG1, NSMCE3, TOM1, CALR, XIAP, THOC5, YIPF2, ALPK3, TCEAL1, COX10, PNPLA3, GABRQ, ZNF285, SLITRK5, ZNF843, WIZ, GNAS, CTXN1, UBL4A, GRB2, RAC3, SLC35G6, CLCN4, PCDH19, ZNF41, ATP6V0A1, TNFRSF13C, ZNF711, SMIM10L2B, TUBG1, VPS39, GID8, CELF4, ZNF134, RPS6KA3, CTSA, OPA3, UNC119, LOC102724594, COL6A1, DSN1, ZC3H7A, SLC43A2, TMEM184B, MC4R, KCTD1, PITPNM3, FOXK2, CDK8, ZNF48, VSIG10L, PCSK1N, RNF128, OTUD5, ATXN7L3, SLC32A1, NOTUM, PGS1, PARD6A, ZNF546, MATK, PMM2, XK, SUGP2, CCDC47, ZNF845, RBBP7, DCTN5, P2RX5, HROB, SPINT2, CD99L2, LRRC28, ARMCX1, TAFA5, ANKEF1, GDPD1, TP53TG3D, LPCAT4, MBD1, ANKRD29, DLGAP4, MAFG, RASL10A, LANCL3, ADAM20, PAK3, ZNF93, ARMC6, ELAVL1, DNAJC5, TLN2, CHRNA5, ZSCAN18, MISP, EEF1A2, ZNF778, SPRED3, ZNF324B, NR2E3, PLK5, WFDC2, CBX6, TOM1L2, TIAM1, DOC2B, ZG16B, ASMT, SULT2B1, CLIP3, NUMBL, ARMCX2, AIRE, SSTR2, CEMIP, ZNF66, ARHGDIA, HES7, CELF5, EGLN2, NDN, LDOC1, MYADM, MAZ, AMER1, HTR2C, NXPH3, RAB40B, SEZ6, SREBF2, CHRNA3, ADAM21, RAD51D, TM2D3, CRIP2
Column: elife-70779-fig8-data2.xlsx-Raw_enrichment_results-Unnamed_1508
Caption: of the adjusted p-value of each term. See also Figure 8—source data 1 and **Figure 8—source data 2**  Enrichment results of the genes in the consensus module (colored ‘turquoise’)

Genes (144): HS3ST3B1, EGLN2, RILP, CHRNA4, SLC35A2, VAMP2, MYADM, REXO1, TNFRSF13C, TEDC1, CPNE7, BORCS8, HNRNPL, CDH22, DYNLT3, RUNDC3A, SMIM45, RNF152, ZNF229, ACTR5, CAMKK1, USP7, QPCTL, NSDHL, ZNF529, ARK2C, KLHL13, ALG12, MAFG, ADAMTS10, SRC, NF2, RAB40B, CHP2, HAS1, SPHK2, FLYWCH1, TRMT2B, ACSL4, KAT7, B9D2, GJD2, GALR2, ASB16, RAC3, PNMA6A, COG1, CDH2, GH1, TPM1, CHM, ARSL, NDRG3, VAT1L, YPEL2, TLNRD1, ZNF154, CACNG5, CNKSR2, NOTUM, GFOD2, PHKB, MED6, KCNJ4, COASY, ZCCHC12, PRKCG, SAMD10, ZNF430, PLPPR3, KCND1, KIAA0753, NTRK3, POLR2A, G6PD, HTR2C, RAD23A, NLE1, TIMM29, ISM1, RUSF1, LSM14B, TUBG2, ZNF329, SENP8, ZNF689, XK, FTCD, CSTF2, ZC4H2, NR2E3, MYADML2, HCCS, VPS35, TSPAN7, ACOT8, RASGRF1, RPH3AL, ELAVL1, ARMCX2, WASF3, DDX3Y, DCC, SMIM10L2A, ZNF682, ZFR2, DUS1L, NHS, PSMD11, MAP3K10, GIT1, LYSMD4, PRRT2, GOLGA8H, TBCD, TTC39C, EPS15L1, GID4, ZNF324, ARMC6, GGN, ZNF106, RBM11, RASD2, DCAF12L2, PARVB, CBX7, TIMP2, ARMCX5, DSN1, AP1B1, PIGS, STMN3, ZNF512B, TJP3, HUNK, RSL1D1, SNRPN, SYN1, CFAP410, ARHGDIG, SLITRK4, CHRNA3, DCT
Column: elife-70779-fig8-data2.xlsx-Raw_enrichment_results-Unnamed_1509
Caption: of the adjusted p-value of each term. See also Figure 8—source data 1 and **Figure 8—source data 2**  Enrichment results of the genes in the consensus module (colored ‘turquoise’)

Genes (146): DRG2, PAK3, SLC35E1, LOC122526780, RNF157, ZNF714, SPRED3, ATCAY, CDK5R1, FGF13, DYNLT3, RGS9, NAP1L3, ZNF671, RAI2, NIPA2, TM6SF2, MIS18A, NOTUM, PGRMC1, SMARCA1, TTC19, CA12, SPATC1L, DMWD, FAM171A2, NEFH, MSL3, MATK, SLC25A42, RAC3, PORCN, TBCD, TTI1, TNFRSF11A, JOSD1, PPP1R16B, ITGA3, ST8SIA5, CACNG7, TMED3, KRABD5, B4GALT6, AP2B1, OTUD7A, RASGRF1, CDYL2, CTSA, CDIN1, CORO6, SENP8, PGAP6, CCR10, GSPT1, BEX5, ZNF180, MLX, PNMA3, SAMD10, BEX1, CYP2A7, SS18L1, PARP6, SNURF, MYADML2, TASP1, GRIPAP1, DNAJC5, SYNGR1, CERS3, AR, ZNF626, KCNQ2, N4BP1, PRKCB, ZBTB45, ZNF544, TMEM35A, CASK, PFAS, KLF16, TCEA2, RAB37, KREMEN2, LIAT1, MOV10L1, NACC1, KLHL13, ZNF382, IKBKG, ADAMTS10, RPA1, CFAP119, SHISAL1, CACNG4, ZCCHC18, GPR12, WDR44, SMIM45, RINL, PRKCG, MBD2, DET1, ARSF, TIMM8A, DUS1L, SMPX, SUMO3, AZU1, TSPAN7, TMSB15A, STARD5, TTC9, CABYR, SENP3, TMUB2, QTGAL, DZIP1, CABP7, ZNF559-ZNF177, PPP2R1A, CDIPT, DBP, ALDOC, THAP11, TP53RK, FASN, SEPTIN3, NRIP1, FOXRED2, DHX40, SMARCA4, AFF2, SRC, ORC6, RBFOX3, HAPSTR1, TFE3, NNAT, ATP1A3, TTC9B, PNMA6F, PIM2, ATP2A3, LRRC57, SPATA2L
Column: elife-70779-fig8-data2.xlsx-Raw_enrichment_results-Unnamed_1510
Caption: of the adjusted p-value of each term. See also Figure 8—source data 1 and **Figure 8—source data 2**  Enrichment results of the genes in the consensus module (colored ‘turquoise’)

Genes (143): BORCS8, CCNP, CA11, PWWP3B, ATXN7L3, SLX9, PIN1, ZNF512B, FADS6, SULF2, ADCYAP1, ASB7, MED26, SLC6A4, STS, PRPSAP1, USP12, ZCCHC3, CSNK1G2, WDR45, RAB11FIP3, PJA1, STEEP1, HNRNPL, DUS1L, FAM222B, CBLN1, PDK2, TIMM8A, ZNF267, ZNF567, CACNG3, SEZ6L2, FASN, CLTC, ELAVL3, CACNG4, HDIP1, CELF6, FBXL19, ZNF559-ZNF177, FANCA, GAREM1, ZNF610, FBXO27, SGSM2, MEIS2, PGBDF, TOMM40, EBP, TMED3, PRPS2, ZFP92, MINAR1, RAC3, NNAT, HS6ST3, TCF20, ZNF493, MED16, TUBGCP5, PANX2, NKRF, SEPTIN3, CDH7, CNTNAP1, ZNF66, LDOC1, CTIF, PARP6, MESP1, HRH3, B9D2, PNMA6A, PVALB, EDC4, PSMD12, MAP3K9, RNF215, MYPOP, HERC1, ARMCX5, DKC1, WDR44, VSTM2L, CHRNA7, ATF7IP2, RETREG3, USP25, CACNG8, PCNT, ZNF521, ZNF587B, GRIK5, RANGRF, KRABD4, TMSB15A, DIAPH2, RAB40A, HAUS2, OTUD5, IER2, MBTPS2, SCML2, GLA, EEF1A2, ZFR2, MEX3B, VPS53, UBE2G1, SHISA9, ANKRD34C, CBX8, NIPSNAP1, NMRK2, TSPAN7, ASIC2, SYNJ1, ZNF335, FXR2, GABRB3, CENPN, ALKBH5, MED31, SLC32A1, ERVK3-1, CSNK1D, TFE3, YJEFN3, OPRL1, DNAL4, TCEA2, MACROD2, MIEF1, SACK1D, PKMYT1, WDR7, CENPV, DCX, RTL6, MEIOC, OCRL, TMEM185A
Column: elife-70779-fig8-data2.xlsx-Raw_enrichment_results-Unnamed_1511
Caption: of the adjusted p-value of each term. See also Figure 8—source data 1 and **Figure 8—source data 2**  Enrichment results of the genes in the consensus module (colored ‘turquoise’)

Genes (143): KCNB1, CHODL, SEC14L4, ST8SIA3, CSTF2, CSNK1G1, R3HDM4, DEDD2, CELF6, MIEF2, TMEM132E, NDEL1, FLOT2, UBE2O, ACOT9, DOC2A, SAMD14, KCTD1, SLC9A7, SPIRE2, KCTD2, PSMD12, ARMCX5, GGNBP2, GEMIN4, ZNF829, AKAIN1, HEATR3, ATP1A3, LRFN1, ACTR5, CDKL5, MINAR1, ARMCX3, ATP2B3, ZNF208, STX1B, TRIB3, NETO2, BECN1, ZSCAN1, ARNT2, SPRED1, ARIH1, NUP50, ATP6AP2, IFNAR1, ZNF430, DDX28, ZSCAN22, ZKSCAN2, EFL1, IL17RA, SHFL, TCEAL1, MRTFB, FOXK2, HIPK4, ZNF653, NF2, FLRT3, PNMA6F, PTRH2, ZNF28, SLC38A8, STMN3, CABLES2, DBF4B, CSNK1D, UTP14A, TTI1, IL13RA2, LOC102724200, RNF113A, MNT, RBM11, PBX4, FASN, BTBD2, KPNA2, PIN1, ATCAY, ARMCX1, DUS1L, GPRASP1, TULP2, RGS6, NCAN, DYM, ADARB1, GABRA5, PGRMC1, PTPRT, CCDC144A, ASGR1, NPTXR, NDN, NALF2, TMEM62, PACSIN2, HSFX1, PIGQ, RASL11A, CACNA1A, TEKT5, TBC1D25, TP53TG3D, FRMPD3, DENND6B, BRCC3, EFNB3, TM2D3, SHROOM2, KCND1, CBX4, MESP2, SAMD10, TMED3, NOL4, PGBD4, SYP, NKRF, EEF2, NF1, KCTD17, FBXO27, CLPTM1, DOK6, SPNS2, AFF2, LPIN2, SIN3B, TRAPPC2, RRP7A, OXGR1, TUBG1, CLDN6, WDR45, RUNDC3A, TP53RK, NOVA2, ADSL, MBOAT7
Column: elife-70779-fig8-data2.xlsx-Raw_enrichment_results-Unnamed_1512
Caption: of the adjusted p-value of each term. See also Figure 8—source data 1 and **Figure 8—source data 2**  Enrichment results of the genes in the consensus module (colored ‘turquoise’)

Genes (144): BICDL2, MYBBP1A, LIPG, ELFN2, SPTBN4, MINAR1, LRFN1, HS3ST4, AP1S2, FLCN, RBM11, CASK, MBTPS1, ESRP2, ZSWIM4, PTGES3L, PPP1R3F, SLC32A1, PPP1R9B, VPS35, RAB39B, RADX, SIRAL2, GDPGP1, SULF2, CPEB1, CEMIP, KLHL13, TCF25, LRRC37B, SNRPN, TMEM200C, ZFP92, RAB40B, KPNA2, ARMC7, DNAJC5, FASN, ZNF14, TCEA2, NEURL4, TOX3, MYH10, CDK16, SACK1G, TLCD3B, DHRS11, DBF4B, SBF1, LNX2, CA4, KCNAB3, CSNK1D, ZNF830, ADAM11, PCSK2, PPP1R37, PORCN, ZNF585A, GRIK5, ARHGDIG, LENG9, ARSG, ZNF493, ZBTB7A, NKRF, PCBP3, ZNF584, SRSF6, WDR13, NEDD4L, PIF1, GID8, TMEM35A, NMRK2, DHDH, ZNF526, DCAF4, MRTFA, PPP1R16B, ECSIT, RTTN, MBNL2, DNAJC28, CYGB, TSLIG3B, BBS4, TMEM185A, GRIPAP1, SLC35E4, CSNK2A1, PARN, ARIH1, TTLL12, CDH2, ZNF91, C1GALT1C1, PDZD4, ITFG1, PRPS1, DHRS13, ZNF668, RAB40C, KISS1R, HAPLN4, PPP5C, TTLL1, FOXK2, EPB41L3, ARMCX3, OCEL1, SEPTIN6, CCNDBP1, NRIP1, APP, GPRASP1, TIMM22, MAPRE2, LILRB5, GABRG3, ANGPTL6, SLC12A6, RMI2, RS1, GPRASP2, AP3D1, GABRA3, CABP7, PTGIS, MAGIX, ARNT2, ZNF468, EIF2S3, TBC1D16, SLC25A14, ZSCAN18, TUBG2, CLCN4, RAP1GAP2, CBX6, TMEM121B, DLG3, SHFL, TIMM50
Column: elife-70779-fig8-data2.xlsx-Raw_enrichment_results-Unnamed_1513
Caption: of the adjusted p-value of each term. See also Figure 8—source data 1 and **Figure 8—source data 2**  Enrichment results of the genes in the consensus module (colored ‘turquoise’)

Genes (144): LINGO3, RASGRP1, GPRASP2, LTBP4, USP25, TFE3, SELENOV, GTSE1, APBA2, MYO5B, ARSG, TIMM50, JPT1, CBX7, MAPK3, RPGRIP1L, MAPK8IP2, RUNDC1, ABR, POLR2E, SNURF, APPBP2, ZNF208, NLRP2, RAB40B, ZNF93, PAFAH1B3, KRABD4, GABRQ, RTL9, ALOX15, CCR10, JMJD6, CBLN2, EEF2, PNMA8C, ZMYM3, PRSS8, COL6A1, WDR44, PGAP6, MED9, ADAM11, OPRL1, GPRASP3, NKPD1, SEPTIN6, TIMM8A, PDK3, RNF128, HCN4, ZNF574, LPCAT4, HCCS, ARHGAP28, EIF4ENIF1, ICAM5, B4GALT5, L1CAM, PLA2G15, LHB, ZFY, PPP1R16B, SYAP1, TNK1, ZNF774, BBS4, RHOXF1, EFTUD2, NRIP1, ZNF329, CCDC157, GAS7, MTFMT, ARMCX2, ARHGAP36, CHRNA4, PPEF1, RHOT1, TMSB15A, ANKRD24, KDM8, RHBDL1, GIT1, MPPED1, ZNF41, RAP2A, B9D1, P2RX5, MRM1, TUBA8, CEMIP, ADAMTS5, XYLT2, PRKACA, GRP, SCRT2, SLC25A17, FLT3, EBP, HSDL1, SNN, ZNF213, CLCN5, ZNF69, ZNF675, ZNF875, ORC6, ZFYVE1, LIG3, PTGIS, TBCD, PDXP, ZNF331, TM6SF2, ALOX12B, TTLL12, XIAP, FOXK2, ZSCAN29, ZNF132, GART, PTPRM, ZNF512B, CACNA1F, AP3B2, MC1R, SLC39A6, B4GALT6, ARNT2, SGSH, HSFX1, SSTR2, LENG9, PDXDC1, PHKB, CSNK1D, SACK1D, BFSP1, PCSK1N, PNCK, BABAM1, TOX2, TLNRD1
Column: elife-70779-fig8-data2.xlsx-Raw_enrichment_results-Unnamed_1514
Caption: of the adjusted p-value of each term. See also Figure 8—source data 1 and **Figure 8—source data 2**  Enrichment results of the genes in the consensus module (colored ‘turquoise’)

Genes (139): CORO6, GDAP1L1, ZNF681, PRRG3, GP6, STK26, SPATA2, SHANK3, CERK, SYNGR1, ZNF324B, SULT4A1, TUBB3, NLGN2, TOP1, DNASE1L1, ZNF544, NONO, PIM2, VAT1, PDHA1, PPP1R3F, KAT14, B4GALT5, PNMA8B, TMPRSS9, NETO1, YJEFN3, RAI2, CEMIP, CNTNAP1, CAMKK1, MYADM, PDE4A, PRR19, WDR24, SAMD10, MOCOS, RIOX1, EID2B, SACK1D, TBC1D25, ZBTB7A, SHD, CBARP, GLTPD2, GSG1L, LOC102724594, DCAF12L2, ZNF563, HEMK2, SYN1, SELENOV, ADGRL1, LIN7B, UNC45A, ABHD8, PRPS1, PDZD4, NPTN, ST13, BCAS3, TBCD, RNF112, BEX1, ZNF48, SCO1, GCAT, LONP2, ZCCHC12, FSIP1, GAREM1, RAB40B, FTO, SSTR2, IPO5, OR1F1, HOMER2, GJD2, ZGLP1, ZNF675, HDIP1, PDCD7, RNF215, ADAD2, CCDC120, PISD, SLC5A3, ZNF569, TAB3, RAD51D, ALOXE3, RHBDL3, MC4R, ENTREP2, RAI1, KCNQ2, FOXK2, TXNDC11, STARD5, TLNRD1, NUMBL, CHODL, RRN3, GLA, SLC9A7, MBD1, MSL3, NMT1, GPRASP3, MAGED1, SLC7A6, TMEM255A, HCN4, DEDD2, QTGAL, EFTUD2, FTCD, ACACA, FAM110A, RAB12, PNMA3, RNF113A, TUBGCP4, BLOC1S3, PTPRM, MFSD11, DCX, ZNF682, GABRB3, COG1, GGA3, PRSS36, RAB11FIP3, MTUS2, CRK, SLC26A11, DGCR6, EPN3
Column: elife-70779-fig8-data2.xlsx-Raw_enrichment_results-Unnamed_1515
Caption: of the adjusted p-value of each term. See also Figure 8—source data 1 and **Figure 8—source data 2**  Enrichment results of the genes in the consensus module (colored ‘turquoise’)

Paper: PMC9005191 (part 120 of 167)
